Paper: PMC5217208
Source: Rummagene, which extracts columns of genes from supplementary tables. Genes are given as human symbols even where the study used another organism, and not in the table's order.

Column: 12864_2016_3435_MOESM5_ESM.xlsx-Sheet1-Symbol
Genes (38): C9orf40, CACYBP, CCP110, CEP85, CPAP, CRYL1, DEK, DERA, DNAJC9, DNMT1, EED, EFCAB11, ENDOD1, ETAA1, EYA2, GET1, GGH, GLMN, HADH, LIG1, MCMBP, METTL9, MMD, MTCL2, NSMCE4A, OSGEPL1, PAFAH2, PAK1, PMS1, RDX, RPA1, SMC2, TAF5, THAP10, THEM6, TMEM38B, TTI1, TUBGCP5

Column: 12864_2016_3435_MOESM2_ESM.xlsx-clusters_gene_lists-Unnamed_3
Genes (290): ABCC1, ABCD3, ABCF2, ABI1, ABR, ACBD3, ACSL4, ACTL6A, ADAM9, ADO, AFAP1, AGL, AMD1, ANOS1, AP1AR, ASAP2, ATF1, AUNIP, BBS10, BCAR3, BICD2, BMPR1A, BNIP2, BRD1, BRIX1, C10orf88, CAAP1, CAB39, CAMSAP2, CAPZA2, CASD1, CASP7, CCNT2, CCT6A, CD2AP, CDC73, CDH13, CDK17, CDYL, CHD1, CHMP7, CHORDC1, CHSY1, CHUK, CLASP2, CLINT1, CMAS, CNIH1, COIL, COMMD8, CPOX, CREB3L2, CRLF3, CSGALNACT2, CUL1, CYRIB, DCK, DCP2, DCPH1, DCUN1D4, DDX21, DDX27, DENND4A, DHX15, DHX29, DNAAF2, DNAJA1, DNAJA2, DNAJB4, DNAJB6, DNAJB9, DOCK9, DUSP7, DYNC2LI1, E2F5, EIF2AK3, EIF4E, EIF4G2, ELF1, ELK3, ELOVL6, EOGT, ETNK1, FAM3C, FGF2, FUBP3, FZD6, GALNT1, GALNT7, GCLC, GFPT1, GNS, GPATCH2, GSPT1, GTPBP4, HIBCH, HIF1A, HIPK3, HNRNPR, HSPA13, HSPH1, IL1R1, IMPA1, INPP5A, INSIG2, INTS13, ITGAV, KANSL2, KCTD3, KIF2A, KLHL2, KLHL21, KPNA4, LEMD3, LRRC40, LTN1, MAP2K1, MAP3K4, MAP3K7CL, MAP4K3, MAPK6, MBIP, MDN1, MEAK7, MGAT2, MICU2, MINPP1, MLXIP, MORC3, MORF4L2, MRPS35, MTRR, NCK2, NCKAP1, NCOA4, NDUFA5, NECAP2, NECTIN2, NEDD4, NEMP1, NET1, NIPSNAP2, NMD3, NOAZFP, NOC3L, NOL11, NOLC1, NOTCH2, NPTN, NRIP1, NUP153, NUP98, NXT2, OBI1, OLR1, PAQR3, PCNP, PDIA4, PFN2, PHLPP2, PICALM, PIGA, PIKFYVE, PLEKHF2, PLXNA1, PNO1, PNRC2, PPIP5K2, PPP1CC, PPP2CA, PPP4R3B, PRDM10, PRIM2, PRMT3, PRRC2C, PSTPIP2, PTPN12, RAB21, RANBP6, RAP1A, RASA1, RB1, RBM3, RBM7, RIOX2, RNF11, RNF111, RNF138, RNF6, RP2, RPAP3, RRN3, RSL1D1, SACM1L, SACS, SEC16A, SEC23A, SEC24A, SEC24B, SEC24D, SEMA3C, SGMS1, SHOC2, SIRT1, SLC16A1, SLC19A2, SLC25A17, SLC25A24, SLC25A32, SLC30A1, SLC30A9, SLC33A1, SLC35D1, SLC35F2, SLC39A14, SLC7A1, SLTM, SMARCA1, SMARCA5, SMNDC1, SNAP23, SNAPC1, SNX3, SNX4, SPAG9, SPART, SPAST, SRSF1, STEAP1, STK26, STK3, STRN3, STX3, STXBP3, SUCLG2, SYNCRIP, TAB2, TASOR2, TCEAL9, TCERG1, TFAM, TGDS, TGS1, TJP2, TM4SF1, TMA16, TMEM131, TMEM168, TMEM267, TMEM41B, TMX1, TNFRSF21, TNKS2, TOGARAM1, TOP1, TPST2, TRAM1, TRAPPC13, TRIM24, TRMT11, TRMT61B, TTC17, TXNDC9, UAP1, UBE2G1, UBE3C, UFL1, UGDH, UTP18, UTP25, UTP3, VCPKMT, WDR1, WDR47, WSB2, XBP1, YTHDF3, ZBED4, ZBED8, ZBTB11, ZBTB6, ZFAND1, ZNF140, ZNF146, ZNF202, ZNF267, ZNF322, ZNF468, ZNF639, ZNF652

Column: 12864_2016_3435_MOESM2_ESM.xlsx-clusters_gene_lists-Unnamed_6
Genes (196): ABCA5, ABCC3, ADAMTS6, AFF4, AKAP12, AMIGO2, ANGPTL4, ANKLE2, APBB2, ARC, AREG, ARHGEF40, ATF3, ATG101, ATP6V0A2, BCL10, BCL2A1, BCOR, BEGAIN, BHLHE40, BIRC2, BIRC3, BMAL1, BMP2, BMP6, BMPR2, C2CD2, C3orf52, CAPRIN2, CBFB, CCL2, CCL20, CCN1, CCN2, CCNJ, CD28, CD55, CHIC2, CHMP1B, CHST11, CHST3, CLCF1, CLDN14, CREM, CRY1, CST6, CTPS1, CXCL3, CXCL8, DACT1, DGKI, DNAJB5, DNMBP, DUSP1, DUSP14, DUSP2, DUSP5, EDN1, EGFR, EGR2, EGR3, EHD4, EIF5A2, ENTPD7, EREG, ESM1, ETS1, F3, FGF1, FGF5, FHL2, FOSB, G0S2, GADD45A, GATA6, GEM, GFPT2, GPR183, GRAMD2B, HBEGF, HES1, HIVEP1, HIVEP2, HIVEP3, HOMER1, HOMER2, IER2, IER3, IFNB1, IL11, IL1A, IL1B, IL1RAP, IL24, IL27RA, IL4R, IL6, INHBA, ITGA2, JARID2, JUNB, KBTBD11, KCNG1, KCTD5, KDM6B, KDM7A, KIAA1549L, KLF10, KLF2, KRT33A, KRT33B, LAMC2, LIF, MAFF, MAMLD1, MAP3K8, MCL1, MICAL2, MYC, MYO1E, NAV3, NEDD9, NFKB1, NFKB2, NFKBIE, NGF, NKX3-1, NPC1, NR3C1, NR4A1, NR4A2, NR4A3, OLFM1, PDLIM4, PELI1, PHLDA2, PIK3CD, PIM1, PLAUR, PLEK2, PLK3, PLXNA2, PLXND1, PMEPA1, PNP, PPARD, PPIF, PPP1R13L, PPP1R15A, PTHLH, PTP4A1, PTPRR, PXDC1, RAB22A, RASSF8, RCAN1, REL, RELB, RFTN1, RGS2, RGS4, RND3, SAT1, SCG5, SERPINE1, SERTAD3, SGK1, SH3PXD2A, SLC10A3, SLC35G2, SMAD7, SMOX, SMURF1, SOWAHC, SOX9, SPHK1, SPRY2, SRF, ST3GAL1, STARD13, STK38L, STX1A, TBX3, TCIM, TGFA, TIPARP, TLCD3A, TMCC1, TMEM39A, TNFAIP1, TNFAIP3, TRIB1, TUFT1, VEGFA, WDR26, YRDC

Column: 12864_2016_3435_MOESM2_ESM.xlsx-clusters_gene_lists-Unnamed_9
Genes (155): ADAMTS1, ASF1B, ATAD2, BARD1, BLM, BRCA1, BRIP1, C17orf75, C9orf40, CACYBP, CASP8AP2, CCDC15, CCNE1, CCNE2, CCP110, CDC25A, CDC45, CDC6, CDC7, CDK2, CDT1, CENPQ, CENPU, CEP57, CHAF1A, CHAF1B, CHEK1, CLSPN, CPAP, CREBZF, CRYL1, CSE1L, DCLRE1B, DCTPP1, DEK, DERA, DHFR, DNA2, DNAJC9, DNMT1, DONSON, DSCC1, DSN1, DTL, E2F8, EED, EFCAB11, ENDOD1, ETAA1, EXO1, EYA2, EZH2, FAM111A, FANCE, FANCG, FANCI, FANCL, FBXO5, FEN1, GET1, GGH, GINS1, GINS2, GINS3, GLMN, GMNN, GMPS, GPD2, HADH, HELLS, HSF2, ITGB3BP, KNTC1, LIG1, MCM10, MCM2, MCM3, MCM4, MCM5, MCM6, MCM7, MCMBP, METTL9, MMD, MNS1, MPP1, MRE11, MSH2, MSH6, MYO19, NASP, NPAT, NSMCE4A, ORC1, OSGEPL1, PAK1, PAQR4, PARP2, PASK, PAXIP1, PBX3, PCLAF, PCNA, PKMYT1, PMS1, POLA1, POLA2, POLD3, POLE2, PRIM1, PRPS2, PSMC3IP, RAB23, RAD51, RAD51AP1, RAD54L, RBBP8, RBL1, RDX, RFC2, RFC3, RFC4, RMI1, RNASEH2A, RPA1, RRM1, RRM2, SLBP, SLC25A40, SMC2, SMC3, SSX2IP, SUPT16H, TEX30, TFDP1, THAP10, THEM6, TIMELESS, TIPIN, TMEM106C, TMEM38B, TRIM45, TRIP13, TSPYL4, TTI1, TUBGCP5, TYMS, UBR7, UNG, USP1, WDHD1, WDR76, YEATS4, ZBTB14, ZWINT

Column: 12864_2016_3435_MOESM2_ESM.xlsx-clusters_gene_lists-Unnamed_12
Genes (142): ADGRE5, ARHGAP11A, ARHGDIB, ARL6IP1, ASPM, AURKA, AURKB, BIRC5, BORA, BRD8, BUB1, BUB1B, BUB3, CCNA2, CCNB1, CCNB2, CCNF, CDC20, CDC25B, CDC25C, CDC27, CDCA3, CDCA8, CDK1, CDKN1B, CDKN3, CENPE, CENPF, CENPI, CENPN, CEP55, CEP70, CEP85, CKAP2, CKAP5, CKS1B, CKS2, CTCF, DBF4, DBF4B, DCAF7, DEPDC1, DLGAP5, ECT2, ERCC6L, ESPL1, FOXM1, FZD2, FZD7, FZR1, GPSM2, GTF2E1, GTSE1, H2AX, HJURP, HMGB2, HMGB3, HMMR, INCENP, JADE2, JPT1, KIF11, KIF14, KIF15, KIF18A, KIF18B, KIF20A, KIF20B, KIF22, KIF23, KIF2C, KIF4A, KIF5B, KIFC1, KPNA2, LBR, LMNB2, MAD2L1, MELK, MET, METTL4, MIS18BP1, MKI67, MPHOSPH9, MTCL2, MTMR6, NCAPD2, NCAPG, NCAPG2, NCAPH, NDC1, NDC80, NDE1, NEIL3, NEK2, NRF1, NSD2, NUSAP1, OIP5, PAFAH2, PARPBP, PBK, PIMREG, PLEKHG3, PLK1, PLK4, PRC1, PRR11, PSRC1, PTTG1, RACGAP1, RAD21, RASSF1, REEP4, SAP30, SHCBP1, SKA1, SLCO1B3, SPA17, SPAG5, SPC25, SPDL1, STIL, STK17B, TACC3, TAF5, TBC1D2, TBC1D31, TMPO, TOP2A, TPX2, TROAP, TTF2, TTK, TUBB4B, TUBD1, UBE2C, UBE2S, VANGL1, WEE1, XPO1, ZMYM1

Column: 12864_2016_3435_MOESM2_ESM.xlsx-clusters_gene_lists-Unnamed_15
Genes (131): ANAPC15, ANTKMT, AP2S1, APOO, APRT, ATP5F1D, ATP5ME, ATP5MJ, ATP5PF, ATP6V0B, ATP6V1F, BLVRB, BOLA1, C11orf68, C19orf53, CDA, CDK4, CENPM, CETN3, COA1, COX6B1, COX6C, COX7B, COX8A, COXFA4, CST3, CYC1, DCXR, DGUOK, DTYMK, DUT, EIF3F, EIF3I, ERH, EXOSC5, FKBP2, GPS2, GSTK1, GSTT1, GTF2H5, H2AZ2, HIGD2A, HSPE1, IFITM2, IFITM3, LAMTOR5, LGALS1, LSM2, LSM5, LSM6, LSM8, LY6E, MGST2, MIS18A, MRPL2, MRPL23, MRPL34, MRPS11, MRPS14, MRPS17, MRPS33, NDUFA1, NDUFA13, NDUFA3, NDUFA7, NDUFB1, NDUFB11, NDUFB3, NDUFC1, NINJ1, NOP10, NOP16, NTHL1, OXA1L, PAFAH1B3, PDCD5, PEMT, PFDN4, PMM2, POLR2I, POLR2J, POLR2L, POLR3K, POMP, PPDPF, PPIH, PSENEN, PSMA7, PSMB10, PSMB3, RAB13, RPA3, RPL24, RPL31, RPL34, RPL36, RPL37A, RPS27L, RPS29, RTL8A, S100A6, SCAND1, SCO2, SDR39U1, SEC61G, SERPINB6, SIGIRR, SLC7A6, SLIRP, SNRNP25, SNRPC, SNRPE, SNRPF, SSR4, SURF1, TAF10, TCF25, TIMM8B, TMEM160, TMEM208, TMEM223, TMEM258, TMEM53, TPRKB, TSPO, TXN2, UQCR10, UQCRB, UQCRQ, WDR83OS, ZNF593
